Paper: PMC7260858
Gene lists read by software from the paper's tables and supplementary files (Rummagene). Names were converted to human gene symbols, whatever the organism studied; row order is not kept.

Column: 12943_2020_1217_MOESM8_ESM.docx-4-Gene_name
Caption: The **1**  Additional file 8: Supplemental Table 1. The basic information of 20 NSCLC patients for LINC00173.v1 RT-qPCR analysis. Supplemental Table 2. The basic information of 43 patients with benign lung disease for LINC00173.v1 in situ hybridization analysis. Supplemental Table 3. The basic information of 396 patients with NSCLC for LINC00173.v1 in situ hybridization analysis. Supplemental Table 4. A list of primers used in the reactions for clone PCR. Supplemental Table 5. A list of primers used in the reactions for RT-qPCR. Supplemental Table 6. A list of primers used in the reactions for CHIP assay. Supplemental Table 7. The relationship between LINC00173.v1 expression level and clinical pathological characteristics in 396 patients with NSCLC. Supplemental Table 8. The relationship between LINC00173.v1 expression level and clinical pathological characteristics in 248 patients with lung SQC
Genes (6): EPO GAPDH PDGFA VEGFB VEGFC VEGFD
